Gene lists read by software from the paper's tables and supplementary files (Rummagene). Names were converted to human gene symbols, whatever the organism studied; row order is not kept.

Genes (78): AASS, ACOT9, ADPGK, AKAP8, AKAP8L, AMT, APOO, ARID1B, ARMC8, CELF1, CHD1L, CLPB, CORO7-PAM16, CRAT, DIS3, DNAJC2, DNMT3A, DNTTIP2, EMC4, EMG1, FANCD2, FTO, GATB, GFAP, GHDC, GOSR2, GPAA1, HSD11B2, KIF20A, KRR1, LSM12, LSM14A, MCU, MDN1, METTL15, MFF, MGST2, MOV10L1, MRPS18A, MRPS2, MRPS26, MTX2, NAT10, NDUFA7, NDUFC2, NIPBL, NNT, NOLC1, NUDT19, OXSM, PAFAH1B1, PDSS2, PITPNB, POLD2, PPOX, PPP1R8, RBM22, RBM27, RCL1, RPUSD3, RSF1, SACM1L, SCML2, SCO1, SCO2, SEC62, SF3B5, SFXN1, SMARCD1, TGOLN2, TOE1, TRIM33, TTC17, UQCRB, VTA1, WDR26, WIZ, ZFPL1
Column: ppat.1014785.s013.xlsx-YFV_unique-Ensembl

Genes (92): AASS, ACOT9, ADPGK, AGT, AKAP8, AKAP8L, AMT, APOO, ARID1B, ARMC8, B4GALT1, BPHL, CELF1, CHD1L, CLPB, CORO7-PAM16, CRAT, CSN1S1, CTDP1, DIS3, DNAJC2, DNMT3A, DNTTIP2, EMC4, EMG1, FANCD2, FGA, FNDC3A, GAPVD1, GATB, GFAP, GHDC, GOSR2, GPAA1, HBB, HSD11B2, KIF20A, KRR1, LBR, LSM12, LSM14A, MCU, MDN1, METTL15, MFF, MGST2, MKI67, MRPL21, MRPS18A, MRPS2, MRPS26, MTX2, NAT10, NDUFA7, NDUFC2, NFKB2, NIPBL, NNT, NUDT19, OXSM, PACSIN2, PAFAH1B1, PDSS2, PITPNB, POLD2, PPOX, PPP1R8, QTRT1, RBM22, RBM27, RCL1, RPUSD3, RSF1, SACM1L, SCML2, SCO1, SCO2, SEC62, SF3B5, SFXN1, SMARCA4, SMARCD1, TGOLN2, TOE1, TRIM33, TTC17, UQCRB, UXS1, VTA1, WDR26, WIZ, ZFPL1
Column: ppat.1014785.s013.xlsx-YFV_unique-Gene_ID

Genes (85): ACAD10, ACAD11, AKAP12, AKR1A1, APRT, ARFIP1, ARHGAP35, ARHGAP5, ASPSCR1, ATG3, ATP6V1D, BAG3, BAG4, C2orf72, CASP3, CDC37, CNOT12, DNAJC13, DSP, EDC3, ELMO2, EPS15, FARP1, FBXO2, FNTA, FNTB, GPKOW, HAUS5, HEATR5A, HGH1, HOOK3, IGBP1, INF2, IQGAP3, ITCH, KIF21A, LSR, MAP4K4, MOB1B, MRPS16, MYO1E, NAMPT, NAPRT, NCKAP1, NCOR1, NFKB1, OTUD7B, PARVA, PDAP1, PDLIM7, PICALM, PIP4K2C, PKP3, PMVK, POLR1A, PPME1, PPP3CA, PREP, PTPN1, QRSL1, RIDA, ROCK1, RPAP1, SAMD4B, SART1, SEC61B, SPATS2, SPTLC3, SRP9, SSR1, STRN4, STX12, SULT2A1, THOC1, TMEM167A, TNFAIP2, TSR1, UBE2K, UBE2V1, UFM1, VPS4A, WIPF2, XYLB, ZFYVE19, ZPR1
Column: ppat.1014785.s013.xlsx-NaArs_Unique-Ensembl

Genes (105): ABAT, ACAD10, ACAD11, AFP, AKAP12, AKR1A1, APRT, ARFIP1, ARHGAP35, ARHGAP5, ASL, ASPSCR1, ATG3, ATG5, ATP6V1D, BAG3, BAG4, BCLAF1, C2orf72, CASP3, CDC37, CDC42EP4, CHAF1A, CLTB, CNOT12, DFFA, DNAJC13, DSP, EDC3, ELMO2, EPS15, FAM241B, FARP1, FBXO2, FNTA, FNTB, GPKOW, GSK3A, HAUS5, HEATR5A, HEBP1, HGH1, HOOK3, IGBP1, IKBKG, INF2, IQGAP3, ITCH, KIF21A, LRRC8A, LSR, MAP4K4, MARK2, MOB1B, MRPS16, MYO1E, NAMPT, NAPRT, NCKAP1, NCOR1, NFKB1, NUP133, OTUD7B, PARVA, PDAP1, PDLIM7, PICALM, PIP4K2C, PKP3, PMVK, POLR1A, PPME1, PPP3CA, PREP, PTPN1, QRSL1, RAB3GAP1, RIDA, ROCK1, RPAP1, SAMD4B, SART1, SCRN1, SEC61B, SPATS2, SPTLC3, SRP9, SSR1, STRN4, STX12, SULT2A1, THOC1, TMEM167A, TNFAIP2, TP53I3, TSR1, UBE2K, UBE2V1, UFM1, VPS4A, WIPF2, WNK1, XYLB, ZFYVE19, ZPR1
Column: ppat.1014785.s013.xlsx-NaArs_Unique-Gene_ID

Genes (64): ABCD3, ACOT2, ACTR1B, ADRM1, AFG2A, ALDH6A1, ANK3, ATP6V1C1, BLMH, CASK, CDK3, CLCC1, CNOT10, COPS2, CPT2, CRKL, CYFIP1, DDX56, DRG2, DST, EPCAM, EPN1, EPN3, FAM114A1, FBLIM1, GALE, GLB1, GOLGA3, GSS, HARS2, HEATR3, HSPA14, IKBIP, MAP2K1, MOSPD2, MRPL50, MTX1, NDUFB10, NT5C2, OGFR, PDCD10, PGM1, POLR1E, PPP6R1, PRKAG1, REPIN1, RIC8A, RRP8, SCAF8, SGPL1, SLC1A5, TERF2IP, TMED10, TOLLIP, TOR1AIP2, TRMT6, TTI2, UBA6, UBR4, UBXN4, UFD1, VEZF1, VPS45, WDR77
Column: ppat.1014785.s013.xlsx-YFV_and_NaArs-Ensembl

Genes (87): ABCD3, ACOT2, ACTR1B, ADRM1, AFG2A, ALDH6A1, ANK3, AP1M1, APOA1, APOE, ATP6V1C1, BID, BLMH, BPNT1, CASK, CCNK, CDK3, CLCC1, CNOT10, COPS2, CPT2, CRKL, CYFIP1, DDX56, DHCR24, DRG2, DST, EIF3J, ENTPD5, EPCAM, EPN1, EPN3, FAM114A1, FBLIM1, GALE, GGCX, GLB1, GOLGA3, GSDME, GSS, HARS2, HBA2, HEATR3, HSPA14, IKBIP, IMPDH1, KRAS, MAP2K1, MON2, MOSPD2, MRPL50, MTX1, NDUFB10, NT5C2, OGFR, PDCD10, PGM1, POLR1E, PPP6R1, PRKACA, PRKAG1, PXMP4, RCC2, RDH13, REPIN1, RIC8A, RIOX2, RNMT, RRP8, SCAF8, SGPL1, SLC1A5, TERF2IP, TMED10, TOLLIP, TOR1AIP2, TRMT6, TTI2, UBA6, UBR4, UBXN4, UFD1, UMPS, USP9X, VEZF1, VPS45, WDR77
Column: ppat.1014785.s013.xlsx-YFV_and_NaArs-Gene_ID

Genes (1098): A1CF, AAAS, AADAC, AARS1, AARS2, ABCE1, ABHD10, ABHD12, ACAD9, ACAT1, ACAT2, ACBD3, ACBD5, ACO2, ACOT13, ACOX1, ACSS3, ACTBL2, ACTL6A, ACTN4, ACTR2, ADAR, ADD1, ADSL, ADSS2, AFP, AGK, AGMAT, AGPS, AGRN, AHCY, AHNAK, AHSA1, AIFM1, AIMP1, AK2, ALCAM, ALDH16A1, ALDH18A1, ALDH1A1, ALDH2, ALDH3A2, ALDH5A1, ALDH7A1, ANP32A, ANPEP, ANXA2, ANXA3, ANXA4, AP1B1, AP1G1, AP2A1, APEH, API5, APMAP, ARF4, ARF5, ARFGAP1, ARFGAP2, ARHGAP1, ARHGDIA, ARHGEF2, ARID3A, ARMC6, ARPC4, ASPH, ATAD3A, ATAD3B, ATIC, ATL3, ATP1A1, ATP1B3, ATP2A2, ATP2B1, ATP5F1A, ATP5F1B, ATP5MG, ATP5PD, ATP5PO, ATP6V1A, ATP6V1B2, ATP6V1H, ATXN10, ATXN2L, BAIAP2L1, BAZ1B, BCAP31, BCAS2, BCAT2, BCKDHA, BCL2L13, BRD4, BTAF1, BTF3, BUB3, BYSL, BZW1, C1QBP, CA4, CAB39, CALD1, CAMK2D, CAMK2G, CANX, CAPNS1, CAPRIN1, CAPZA2, CASP6, CBR1, CBX1, CCAR2, CCDC47, CCDC51, CCT2, CCT4, CCT8, CD2AP, CDH17, CDH2, CDK1, CDK5RAP3, CDKN2AIP, CDV3, CENPV, CES1, CFL1, CGN, CHD4, CHLSN, CHMP4B, CHP1, CHTOP, CISD2, CKAP5, CLASP1, CLASP2, CLPB, CLTA, CLTC, CLTCL1, CLU, CLUH, CMPK1, CNDP2, CNN2, CNN3, CNOT1, COASY, COG2, COL14A1, COLGALT1, COPA, COPB1, COPB2, COPE, COPG1, COPS3, COPS8, COPZ1, COX5A, CPD, CPNE1, CPOX, CPSF6, CPSF7, CRYZ, CS, CSE1L, CSNK2A1, CSNK2A2, CSRP1, CSTF1, CTNNA2, CTNNB1, CTNNBL1, CTNND1, CTPS1, CTPS2, CTSD, CUL1, CUL4A, CUL4B, CYB5R1, CYCS, CYP27A1, CYP51A1, DAD1, DAP3, DAZAP1, DBN1, DBNL, DCPS, DCTN1, DDB1, DDOST, DDRGK1, DDX17, DDX18, DDX21, DDX39A, DDX3X, DDX42, DDX52, DECR2, DEK, DERA, DFFA, DHRS7, DHX30, DHX9, DLG1, DLST, DMD, DNAJA1, DNAJB11, DNAJC10, DNAJC7, DNAJC8, DNM1L, DNM2, DNMT1, DNPEP, DPM1, DPP3, DPYSL2, DRG1, DSG2, DYNC1H1, DYNC1LI1, DYNLL2, DYNLT1, EARS2, ECPAS, EEA1, EEF1D, EEF1E1, EHD3, EIF2B4, EIF2S3, EIF3D, EIF3E, EIF3G, EIF3L, EIF3M, EIF4A2, EIF4E, EIF4G1, EIF4G2, EIF4G3, EIF5, EIF5A, EIF5B, EIF6, ELAVL1, EMC1, EMC3, EMD, EPB41L2, EPB41L5, EPHX2, EPPK1, EPRS1, EPS8L2, ERAL1, ERH, ERO1A, ESD, ETF1, ETFB, EWSR1, EXOSC10, EXOSC2, EXOSC3, EXOSC4, EXOSC5, EXOSC6, EZR, FABP5, FADS2, FAF2, FAM120A, FANCI, FARSA, FASN, FAU, FDFT1, FDPS, FGA, FGG, FIP1L1, FIS1, FKBP11, FKBP4, FLAD1, FLII, FLNA, FLNB, FLNC, FOXRED1, GANAB, GAPDH, GARS1, GART, GATA4, GATAD2A, GATAD2B, GATM, GBF1, GCLM, GET3, GFPT1, GLDC, GLG1, GLO1, GLRX3, GLYR1, GMPPA, GMPPB, GNAI1, GNAI2, GNAI3, GNAS, GNL2, GNL3, GOLGA2, GOLIM4, GPC6, GPI, GPS1, GRIPAP1, GSPT1, GSR, GSTP1, GTPBP3, GUSB, H1-0, H1-1, H1-10, H1-2, H1-5, H2AC1, H2AC21, H2AC6, H2AC7, H2AZ1, H2BC11, H2BC12, H2BC17, H2BC26, H3-3B, H3C12, H3C13, HACL1, HADHB, HARS1, HAT1, HDAC2, HDHD5, HDLBP, HELLS, HGD, HIBCH, HNRNPA0, HNRNPA1, HNRNPA2B1, HNRNPA3, HNRNPAB, HNRNPC, HNRNPDL, HNRNPF, HNRNPH2, HNRNPH3, HNRNPL, HNRNPM, HNRNPR, HNRNPU, HNRNPUL2, HP1BP3, HSD17B11, HSD17B4, HSDL2, HSP90AB1, HSPA1B, HSPA4, HSPA8, HSPBP1, HSPD1, HSPE1-MOB4, IARS1, IDE, IDH2, IDH3A, IDH3B, IDI1, IGF2BP1, IGF2BP2, IGF2BP3, IGF2R, ILF2, ILF3, IMMT, IMPDH2, INTS3, INTS5, INTS6, IPO4, IPO5, IPO7, IPO9, IRF2BP2, ISOC1, IST1, ITGA6, ITGB1, IVD, KARS1, KDM1A, KHDRBS1, KHSRP, KIAA2013, KIF2A, KIF5C, KLC2, KLC4, KPNA1, KPNA4, KPNB1, KRT10, KRT14, KRT16, KRT19, KRT2, KRT5, KRT73, KRT8, KRT9, LACTB, LACTB2, LAMB1, LAP3, LARP1, LARP4, LARP4B, LARS1, LARS2, LAS1L, LASP1, LDHA, LETM1, LIN28B, LMNA, LMNB1, LMO7, LOC102724023, LRP1, LRRC40, LRRC47, LRRC59, LSM2, LSM8, MACF1, MACROH2A1, MAGED2, MAGOH, MAP2K2, MAP4, MARCKS, MARCKSL1, MAVS, MCCC2, MCM6, ME2, METAP2, MGLL, MGME1, MIA3, MISP, MIX23, MKI67, MLEC, MMGT1, MMS19, MOV10, MPST, MRPL11, MRPL13, MRPL14, MRPL19, MRPL22, MRPL3, MRPL37, MRPL4, MRPL43, MRPL44, MRPL46, MRPL47, MRPL53, MRPL58, MRPL9, MRPS17, MRPS22, MRPS23, MRPS27, MRPS31, MRPS34, MRPS35, MRPS7, MRTO4, MTA1, MTA2, MTCH2, MTDH, MTHFD1, MTHFD1L, MTOR, MTPAP, MTTP, MYBBP1A, MYH10, MYH14, MYH9, MYL12A, MYL6, MYO1B, MYO6, NAA15, NACA, NACC1, NADK2, NAE1, NAGK, NANS, NAP1L1, NAP1L4, NAPA, NARS1, NASP, NAXE, NCBP1, NCOA5, NCSTN, NDUFA13, NDUFA5, NDUFA6, NDUFB4, NDUFB9, NDUFS1, NDUFS3, NDUFS8, NDUFV1, NEDD4L, NEDD8, NELFA, NELFB, NELFCD, NHERF1, NIFK, NIPSNAP1, NIT2, NLN, NME1, NME1-NME2, NOC4L, NOL6, NOMO2, NOP16, NOP2, NOP56, NOP58, NOP9, NOSIP, NPLOC4, NPM1, NQO1, NSFL1C, NSUN2, NSUN5, NTPCR, NUBPL, NUCLEOLIN, NUDC, NUDT5, NUFIP2, NUP205, NUP214, NUP50, NUP62, NUP85, NUP88, NUP93, NUP98, NXF1, NXN, OAT, OGDH, OGT, OLA1, OPA1, OSBP, OTUB1, OXSR1, P3H1, P4HA1, P4HB, PABPC1, PABPC4, PABPN1, PAFAH1B2, PAFAH1B3, PAICS, PAK2, PALS2, PAPSS2, PARK7, PARP1, PATL1, PC, PCBP1, PCBP2, PCNA, PDCD6, PDHA1, PDHB, PDIA3, PDIA4, PDIA5, PDIA6, PDLIM1, PDS5A, PDXK, PEBP1, PECR, PEG10, PES1, PEX14, PFDN2, PFDN5, PFDN6, PFN1, PGAM1, PGAM5, PGD, PGK1, PGP, PGRMC1, PGRMC2, PHB1, PHB2, PHF5A, PHGDH, PIGT, PITRM1, PKP2, PLD3, PLEC, PLIN3, PLOD1, PLOD2, PLOD3, PLS1, PLXNB2, PMPCA, PNKP, PNP, PNPT1, POFUT1, POGZ, POLDIP2, POLR1C, POLR2C, POLR2E, PON2, POR, POTEJ, PPA2, PPAT, PPP1CA, PPP1CB, PPP1R10, PPP2CA, PPP2R1B, PPP6R2, PPP6R3, PRDX1, PRDX2, PRDX4, PRDX6, PRKAR1A, PRKDC, PRKRA, PROX1, PRPF19, PRPF31, PRPF6, PRPF8, PRPS1, PRPSAP1, PRPSAP2, PRRC2C, PSAT1, PSIP1, PSMA1, PSMA2, PSMA3, PSMA4, PSMA5, PSMA6, PSMA7, PSMB1, PSMB3, PSMB4, PSMB5, PSMB6, PSMC1, PSMC2, PSMC3, PSMC4, PSMC5, PSMC6, PSMD1, PSMD10, PSMD11, PSMD12, PSMD14, PSMD2, PSMD4, PSMD6, PSMD8, PSME3, PSME4, PSPH, PTBP1, PTBP3, PTCD3, PTGES2, PTGES3, PTGES3L-AARSD1, PUM3, PYCR2, PYGL, QARS1, QKI, RAB11B, RAB14, RAB1A, RAB1B, RAB21, RAB2A, RAB3GAP2, RAB5A, RAB5B, RAB5C, RAB7A, RAB8A, RAB8B, RABL3, RAC1, RACK1, RAN, RANBP1, RANBP2, RAP1B, RARS1, RAVER1, RBBP4, RBBP7, RBM14, RBM28, RBM3, RBM4, RBM4B, RBMX, RCC1, RCN2, RDX, RETSAT, RFC4, RHOA, RHOC, RIF1, RMDN3, RNPEP, RPA1, RPAP3, RPL10, RPL10A, RPL11, RPL12, RPL13, RPL15, RPL17, RPL18, RPL18A, RPL19, RPL21, RPL22, RPL23A, RPL24, RPL26L1, RPL28, RPL3, RPL30, RPL31, RPL32, RPL34, RPL35, RPL35A, RPL36, RPL37A, RPL38, RPL4, RPL5, RPL6, RPL7, RPL7A, RPL7L1, RPL8, RPL9, RPN1, RPRD1A, RPRD1B, RPRD2, RPS10, RPS11, RPS12, RPS13, RPS14, RPS15, RPS15A, RPS16, RPS18, RPS19, RPS2, RPS20, RPS21, RPS23, RPS24, RPS25, RPS27, RPS28, RPS3, RPS3A, RPS5, RPS6, RPS6KA3, RPS7, RPS8, RPS9, RPSA, RRBP1, RRP1B, RRS1, RSU1, RTCB, RTN4, RUVBL2, S100A10, SAE1, SAFB2, SAMM50, SAP18, SARNP, SARS2, SART3, SBDS, SCAMP3, SCFD1, SCYL2, SDHA, SDHB, SEC11A, SEC13, SEC16A, SEC22B, SEC23A, SEC61A1, SEL1L, SEPHS1, SEPTIN11, SEPTIN2, SERBP1, SERPINH1, SET, SF3A1, SF3A2, SF3B1, SF3B2, SF3B4, SF3B6, SFN, SFPQ, SGTA, SH3BP1, SHTN1, SLC12A2, SLC25A1, SLC25A10, SLC25A11, SLC39A14, SLC3A2, SLIRP, SMARCB1, SMARCD2, SMARCE1, SMC1A, SMS, SNAP23, SNAP29, SNRNP200, SNRNP40, SNRPA1, SNRPB2, SNRPD1, SNRPD2, SNRPD3, SNRPF, SNRPN, SNTB1, SNU13, SNW1, SOD1, SORD, SPAG9, SPATS2L, SPR, SPTAN1, SPTBN1, SPTBN2, SQSTM1, SRC, SRI, SRM, SRP14, SRP68, SRP72, SRPK2, SRPRA, SRPRB, SRRT, SRSF1, SRSF10, SRSF3, SRSF6, SRSF7, SSBP1, SSR4, SSRP1, ST13, STAT1, STK24, STOML2, STRAP, STRN3, STT3B, STX5, STX7, SUB1, SUCLG2, SUMO2, SUPT6H, SURF4, SUZ12, SYNCRIP, TAF15, TAGLN2, TALDO1, TARDBP, TARS1, TARS2, TBCD, TBCE, TBL1XR1, TCEA1, TCERG1, TCP1, TEX10, TF, TFCP2, TFRC, THOC2, THOP1, TIA1, TIMM44, TIMM50, TJP1, TLN1, TLN2, TMED4, TMEM214, TMEM43, TMEM97, TMPO, TMX2, TNPO1, TNPO3, TOM1, TOMM34, TOMM40, TOMM70, TOP1, TOP2A, TOP2B, TOR1AIP1, TPD52, TPD52L2, TPI1, TPM1, TPM4, TPR, TPT1, TRAM1, TRIM28, TRIP12, TRMT10C, TSG101, TSLIG3A, TSN, TST, TTLL12, TUBA1A, TUBA4A, TUBAL3, TUBB, TUBB2A, TUBB2B, TUBB3, TUBB4A, TUBB6, TUBG1, TUFM, TWF2, TXNRD1, U2AF2, UBA1, UBA2, UBAP2, UBAP2L, UBE2D3, UBE2I, UBE2M, UBE2N, UBE2O, UBE2S, UBE4B, UBTF, UBXN1, UCHL1, UCHL5, UFL1, UGDH, UHRF1, UNC45A, UQCRC1, UQCRC2, UROD, USO1, USP10, USP39, USP5, UTP14A, UTRN, VAMP3, VAPB, VAT1, VBP1, VCP, VDAC1, VDAC2, VDAC3, VIL1, VIM, VIRMA, VPS25, VPS35, VTN, WARS1, WASL, WDR1, WTAP, XPO1, XRCC5, XRCC6, YARS1, YARS2, YBX1, YLPM1, YTHDF3, YWHAE, YWHAG, YWHAQ, ZC3H14, ZC3HAV1, ZC3HAV1L, ZCCHC3, ZFR, ZNF207, ZNF281, ZYX
Column: ppat.1014785.s013.xlsx-Mock_YFV_NaArs-Ensembl

Genes (1402): A1CF, AAAS, AADAC, AARS1, AARS2, AARSD1, ABCE1, ABHD10, ABHD12, ACAD9, ACADSB, ACADVL, ACAT1, ACAT2, ACBD3, ACBD5, ACLY, ACO1, ACO2, ACOT13, ACOX1, ACSL4, ACSS3, ACTBL2, ACTL6A, ACTN1, ACTN4, ACTR2, ACTR3, ADAR, ADD1, ADSL, ADSS2, AFDN, AFG3L2, AFP, AGK, AGMAT, AGPS, AGRN, AHCY, AHNAK, AHSA1, AHSG, AIFM1, AIMP1, AIMP2, AIP, AK2, AK4, ALB, ALCAM, ALDH16A1, ALDH18A1, ALDH1A1, ALDH2, ALDH3A2, ALDH5A1, ALDH7A1, ALDOA, ALDOC, ALYREF, ANP32A, ANPEP, ANXA11, ANXA2, ANXA3, ANXA4, ANXA5, ANXA6, AP1B1, AP1G1, AP2A1, AP2B1, AP3B1, APEH, APEX1, API5, APMAP, APOB, APOE, ARCN1, ARF3, ARF4, ARF5, ARFGAP1, ARFGAP2, ARFGEF1, ARHGAP1, ARHGDIA, ARHGEF1, ARHGEF2, ARID1A, ARID3A, ARMC6, ARPC1B, ARPC2, ARPC4, ASPH, ATAD3A, ATAD3B, ATIC, ATL3, ATP1A1, ATP1B3, ATP2A2, ATP2B1, ATP5F1A, ATP5F1B, ATP5MG, ATP5PD, ATP5PO, ATP6V1A, ATP6V1B2, ATP6V1H, ATXN10, ATXN2L, BAG6, BAIAP2L1, BANF1, BAZ1B, BCAM, BCAP31, BCAS2, BCAT2, BCKDHA, BCL2L1, BCL2L13, BLVRB, BOP1, BPNT2, BRD4, BTAF1, BTF3, BUB3, BYSL, BZW1, C1QBP, CA4, CAB39, CACYBP, CALD1, CAMK2D, CAMK2G, CANX, CAP1, CAPN1, CAPNS1, CAPRIN1, CAPZA2, CASP6, CAST, CBR1, CBX1, CBX3, CBX5, CCAR2, CCDC47, CCDC51, CCT2, CCT4, CCT8, CD2AP, CDC42, CDC42EP1, CDH17, CDH2, CDK1, CDK2, CDK5, CDK5RAP3, CDK9, CDKN2AIP, CDV3, CEMIP2, CENPV, CES1, CFL1, CFL2, CGN, CHCHD3, CHD4, CHDH, CHLSN, CHMP4B, CHP1, CHTOP, CIRBP, CISD2, CKAP4, CKAP5, CKB, CLASP1, CLASP2, CLINT1, CLPB, CLPTM1, CLPX, CLTA, CLTC, CLTCL1, CLU, CLUH, CMPK1, CNDP2, CNN2, CNN3, CNOT1, CNP, COASY, COG2, COL14A1, COL18A1, COLGALT1, COPA, COPB1, COPB2, COPE, COPG1, COPS3, COPS4, COPS5, COPS8, COPZ1, CORO1B, CORO1C, COX5A, CPD, CPNE1, CPNE3, CPOX, CPSF6, CPSF7, CPVL, CRYZ, CS, CSDE1, CSE1L, CSNK2A1, CSNK2A2, CSRP1, CSRP2, CSTF1, CTBP1, CTNNA1, CTNNA2, CTNNB1, CTNNBL1, CTNND1, CTPS1, CTPS2, CTSD, CUL1, CUL3, CUL4A, CUL4B, CYB5R1, CYB5R3, CYCS, CYP27A1, CYP51A1, CYRIB, DAD1, DAP3, DARS1, DAZAP1, DBN1, DBNL, DCPS, DCTN1, DCTN2, DCTN4, DDAH2, DDB1, DDOST, DDRGK1, DDT, DDX1, DDX17, DDX18, DDX21, DDX39A, DDX3X, DDX42, DDX5, DDX52, DECR1, DECR2, DEK, DERA, DFFA, DHCR7, DHRS7, DHX30, DHX9, DIAPH1, DLG1, DLST, DMD, DNAJA1, DNAJA2, DNAJB1, DNAJB11, DNAJC10, DNAJC3, DNAJC7, DNAJC8, DNM1L, DNM2, DNMT1, DNPEP, DPM1, DPP3, DPYSL2, DRG1, DSG2, DTNA, DTYMK, DUSP3, DYNC1H1, DYNC1LI1, DYNLL1, DYNLL2, DYNLT1, EARS2, EBNA1BP2, ECHS1, ECI2, ECPAS, EDARADD, EEA1, EEF1A1, EEF1B2, EEF1D, EEF1E1, EEF1G, EHD1, EHD3, EHD4, EIF2B4, EIF2S1, EIF2S2, EIF2S3, EIF3B, EIF3C, EIF3D, EIF3E, EIF3F, EIF3G, EIF3I, EIF3K, EIF3L, EIF3M, EIF4A2, EIF4A3, EIF4E, EIF4G1, EIF4G2, EIF4G3, EIF5, EIF5A, EIF5B, EIF6, ELAVL1, EMC1, EMC3, EMD, ENAH, ENO1, EPB41L2, EPB41L5, EPHX1, EPHX2, EPPK1, EPRS1, EPS15L1, EPS8L2, ERAL1, ERAP1, ERH, ERO1A, ERP29, ESD, ESYT1, ETF1, ETFA, ETFB, EWSR1, EXOSC10, EXOSC2, EXOSC3, EXOSC4, EXOSC5, EXOSC6, EZR, FABP1, FABP5, FADS2, FAF2, FAM120A, FANCI, FARSA, FARSB, FASN, FASTKD2, FASTKD4, FAU, FBL, FDFT1, FDPS, FEN1, FGA, FGB, FGG, FH, FIP1L1, FIS1, FKBP11, FKBP4, FLAD1, FLII, FLNA, FLNB, FLNC, FOXRED1, FXR1, G3BP1, G3BP2, GALK1, GANAB, GAPDH, GARS1, GART, GATA4, GATAD2A, GATAD2B, GATM, GBF1, GCDH, GCLM, GCN1, GDI2, GET3, GET4, GFM1, GFPT1, GLDC, GLG1, GLO1, GLRX3, GLYR1, GMPPA, GMPPB, GNAI1, GNAI2, GNAI3, GNAS, GNB1, GNB2, GNL2, GNL3, GOLGA2, GOLIM4, GOT2, GPC3, GPC6, GPI, GPS1, GRIPAP1, GSPT1, GSR, GSTP1, GTF2I, GTPBP3, GTPBP4, GUSB, H1-0, H1-1, H1-10, H1-2, H1-4, H1-5, H2AC1, H2AC18, H2AC21, H2AC6, H2AC7, H2AZ1, H2BC11, H2BC12, H2BC17, H2BC26, H3-3B, H3C1, H3C15, H4C11, HACL1, HADHB, HARS1, HAT1, HBB, HDAC1, HDAC2, HDHD5, HDLBP, HELLS, HGD, HIBADH, HIBCH, HINT1, HLA-A, HM13, HMGB1, HMGCL, HNRNPA0, HNRNPA1, HNRNPA2B1, HNRNPA3, HNRNPAB, HNRNPC, HNRNPD, HNRNPDL, HNRNPF, HNRNPH2, HNRNPH3, HNRNPK, HNRNPL, HNRNPM, HNRNPR, HNRNPU, HNRNPUL1, HNRNPUL2, HP1BP3, HSD17B10, HSD17B11, HSD17B4, HSDL2, HSP90AA1, HSP90AB1, HSPA1B, HSPA2, HSPA4, HSPA5, HSPA8, HSPB1, HSPBP1, HSPD1, HSPE1-MOB4, HSPH1, HUWE1, IARS1, IDE, IDH1, IDH2, IDH3A, IDH3B, IDI1, IGF2BP1, IGF2BP2, IGF2BP3, IGF2R, ILF2, ILF3, IMMT, IMPDH2, INTS3, INTS5, INTS6, IPO4, IPO5, IPO7, IPO9, IQGAP1, IQGAP2, IRF2BP2, IRGQ, ISOC1, IST1, ITGA6, ITGAV, ITGB1, IVD, JUP, KARS1, KDM1A, KHDRBS1, KHSRP, KIAA2013, KIF13B, KIF2A, KIF5B, KIF5C, KLC1, KLC2, KLC4, KPNA1, KPNA3, KPNA4, KPNB1, KRT1, KRT10, KRT13, KRT14, KRT16, KRT18, KRT19, KRT2, KRT5, KRT73, KRT8, KRT9, KTN1, LACTB, LACTB2, LAD1, LAMB1, LAMC1, LAP3, LARP1, LARP4, LARP4B, LARS1, LARS2, LAS1L, LASP1, LDHA, LDLR, LETM1, LIN28B, LMNA, LMNB1, LMO7, LONP1, LRP1, LRPPRC, LRRC40, LRRC47, LRRC59, LRRFIP1, LSM2, LSM8, MACF1, MACROH2A1, MACROH2A2, MAGED2, MAGOH, MAN2A1, MAP1B, MAP2K2, MAP4, MARCKS, MARCKSL1, MATR3, MAVS, MCCC2, MCM6, MCM7, MCMBP, MDH1, MDH2, ME2, METAP2, MGLL, MGME1, MGST1, MIA3, MISP, MIX23, MKI67, MLEC, MMGT1, MMS19, MMUT, MOGS, MOV10, MPST, MRPL1, MRPL11, MRPL13, MRPL14, MRPL19, MRPL22, MRPL3, MRPL37, MRPL38, MRPL4, MRPL43, MRPL44, MRPL46, MRPL47, MRPL53, MRPL58, MRPL9, MRPS17, MRPS22, MRPS23, MRPS27, MRPS30, MRPS31, MRPS34, MRPS35, MRPS7, MRPS9, MRTO4, MT-CO2, MTA1, MTA2, MTCH2, MTDH, MTHFD1, MTHFD1L, MTOR, MTPAP, MTTP, MYBBP1A, MYH10, MYH14, MYH9, MYL12A, MYL6, MYO1B, MYO6, NAA15, NACA, NACC1, NADK2, NAE1, NAGK, NANS, NAP1L1, NAP1L4, NAPA, NARS1, NASP, NAXE, NCAPG, NCBP1, NCOA5, NCSTN, NDUFA13, NDUFA5, NDUFA6, NDUFB4, NDUFB9, NDUFS1, NDUFS3, NDUFS8, NDUFV1, NDUFV2, NEDD4, NEDD4L, NEDD8, NELFA, NELFB, NELFCD, NES, NFS1, NHERF1, NIBAN2, NIFK, NIPSNAP1, NIT2, NLN, NME1, NME1-NME2, NMT1, NOC4L, NOL6, NOMO2, NOP16, NOP2, NOP56, NOP58, NOP9, NOSIP, NPLOC4, NPM1, NQO1, NSFL1C, NSUN2, NSUN5, NTPCR, NUBPL, NUCLEOLIN, NUDC, NUDT21, NUDT5, NUFIP2, NUMA1, NUP153, NUP205, NUP214, NUP43, NUP50, NUP62, NUP85, NUP88, NUP93, NUP98, NXF1, NXN, OAT, OGDH, OGT, OLA1, OPA1, OSBP, OTUB1, OXSR1, P3H1, P4HA1, P4HA2, P4HB, PABPC1, PABPC4, PABPN1, PAFAH1B2, PAFAH1B3, PAICS, PAIP1, PAK2, PALS2, PAPSS2, PARK7, PARP1, PATL1, PC, PCBP1, PCBP2, PCK2, PCNA, PDCD6, PDCD6IP, PDHA1, PDHB, PDIA3, PDIA4, PDIA5, PDIA6, PDLIM1, PDLIM5, PDS5A, PDXK, PEBP1, PECR, PEG10, PEPD, PES1, PEX14, PFAS, PFDN2, PFDN5, PFDN6, PFN1, PGAM1, PGAM5, PGD, PGK1, PGLS, PGP, PGRMC1, PGRMC2, PHB1, PHB2, PHF5A, PHGDH, PICALM, PIGT, PITRM1, PKM, PKP2, PLD3, PLEC, PLIN2, PLIN3, PLOD1, PLOD2, PLOD3, PLS1, PLXNB2, PMPCA, PMPCB, PNKP, PNP, PNPT1, POFUT1, POGZ, POLD1, POLDIP2, POLDIP3, POLR1C, POLR2A, POLR2C, POLR2E, POLRMT, PON2, POP1, POR, POTEJ, PPA1, PPA2, PPAT, PPIB, PPP1CA, PPP1CB, PPP1CC, PPP1R10, PPP2CA, PPP2R1B, PPP5C, PPP6R2, PPP6R3, PRDX1, PRDX2, PRDX3, PRDX4, PRDX5, PRDX6, PRKAR1A, PRKAR2A, PRKDC, PRKRA, PRMT1, PROX1, PRPF19, PRPF31, PRPF4, PRPF6, PRPF8, PRPS1, PRPSAP1, PRPSAP2, PRRC2C, PSAT1, PSIP1, PSMA1, PSMA2, PSMA3, PSMA4, PSMA5, PSMA6, PSMA7, PSMB1, PSMB3, PSMB4, PSMB5, PSMB6, PSMC1, PSMC2, PSMC3, PSMC4, PSMC5, PSMC6, PSMD1, PSMD10, PSMD11, PSMD12, PSMD13, PSMD14, PSMD2, PSMD4, PSMD6, PSMD8, PSME3, PSME4, PSPC1, PSPH, PTBP1, PTBP3, PTCD3, PTGES2, PTGES3, PTPN11, PUF60, PUM3, PYCR2, PYGL, QARS1, QKI, QPRT, RAB10, RAB11B, RAB14, RAB1A, RAB1B, RAB21, RAB2A, RAB3GAP2, RAB5A, RAB5B, RAB5C, RAB7A, RAB8A, RAB8B, RABL3, RAC1, RACK1, RAD21, RALY, RAN, RANBP1, RANBP2, RANGAP1, RAP1B, RARS1, RAVER1, RBBP4, RBBP7, RBM14, RBM28, RBM3, RBM4, RBM4B, RBMX, RCC1, RCN2, RDH11, RDX, REEP6, RETSAT, RFC2, RFC3, RFC4, RHOA, RHOC, RIF1, RMDN3, RNH1, RNPEP, RPA1, RPAP3, RPL10, RPL10A, RPL11, RPL12, RPL13, RPL13A, RPL14, RPL15, RPL17, RPL18, RPL18A, RPL19, RPL21, RPL22, RPL23A, RPL24, RPL26L1, RPL27, RPL28, RPL3, RPL30, RPL31, RPL32, RPL34, RPL35, RPL35A, RPL36, RPL37A, RPL38, RPL4, RPL5, RPL6, RPL7, RPL7A, RPL7L1, RPL8, RPL9, RPLP1, RPLP2, RPN1, RPRD1A, RPRD1B, RPRD2, RPS10, RPS11, RPS12, RPS13, RPS14, RPS15, RPS15A, RPS16, RPS18, RPS19, RPS2, RPS20, RPS21, RPS23, RPS24, RPS25, RPS26, RPS27, RPS27A, RPS28, RPS3, RPS3A, RPS4X, RPS5, RPS6, RPS6KA3, RPS7, RPS8, RPS9, RPSA, RRBP1, RRP1, RRP1B, RRS1, RSL1D1, RSU1, RTCB, RTN4, RUVBL1, RUVBL2, S100A10, SAE1, SAFB, SAFB2, SAMM50, SAP18, SARNP, SARS2, SART3, SBDS, SCAMP3, SCCPDH, SCFD1, SCN2A, SCRIB, SCYL2, SDHA, SDHB, SEC11A, SEC13, SEC16A, SEC22B, SEC23A, SEC31A, SEC61A1, SEL1L, SEPHS1, SEPTIN11, SEPTIN2, SEPTIN9, SERBP1, SERPINA1, SERPINH1, SET, SF1, SF3A1, SF3A2, SF3B1, SF3B2, SF3B4, SF3B6, SFN, SFPQ, SGTA, SH3BP1, SHMT1, SHMT2, SHTN1, SLC12A2, SLC25A1, SLC25A10, SLC25A11, SLC25A3, SLC25A4, SLC25A5, SLC25A6, SLC39A14, SLC3A2, SLIRP, SMARCA1, SMARCB1, SMARCC1, SMARCD2, SMARCE1, SMC1A, SMS, SNAP23, SNAP29, SNRNP200, SNRNP40, SNRPA1, SNRPB2, SNRPD1, SNRPD2, SNRPD3, SNRPF, SNRPN, SNTB1, SNU13, SNW1, SOD1, SOD2, SORD, SPAG9, SPATS2L, SPR, SPTAN1, SPTBN1, SPTBN2, SQSTM1, SRC, SRI, SRM, SRP14, SRP68, SRP72, SRPK1, SRPK2, SRPRA, SRPRB, SRRT, SRSF1, SRSF10, SRSF3, SRSF6, SRSF7, SSB, SSBP1, SSR4, SSRP1, ST13, STAT1, STK24, STMN1, STOML2, STRAP, STRBP, STRN3, STT3B, STX5, STX7, SUB1, SUCLA2, SUCLG1, SUCLG2, SUGP2, SUMO2, SUN2, SUPT5H, SUPT6H, SURF4, SUZ12, SYNCRIP, TAF15, TAGLN2, TALDO1, TARDBP, TARS1, TARS2, TBCD, TBCE, TBL1XR1, TCEA1, TCERG1, TCP1, TEX10, TF, TFCP2, TFRC, THOC2, THOP1, TIA1, TIMM44, TIMM50, TJP1, TKFC, TLN1, TLN2, TMCO1, TMED4, TMEM214, TMEM43, TMEM97, TMPO, TMX2, TNPO1, TNPO2, TNPO3, TOM1, TOMM34, TOMM40, TOMM70, TOP1, TOP2A, TOP2B, TOR1AIP1, TPD52, TPD52L2, TPI1, TPM1, TPM2, TPM3, TPM4, TPR, TPT1, TRAM1, TRAP1, TRIM24, TRIM28, TRIP12, TRMT10C, TSFM, TSG101, TSLIG3A, TSN, TST, TTLL12, TUBA1A, TUBA4A, TUBAL3, TUBB, TUBB1, TUBB2A, TUBB2B, TUBB3, TUBB4A, TUBB6, TUBG1, TUFM, TWF2, TXNDC5, TXNRD1, U2AF2, UBA1, UBA2, UBAP2, UBAP2L, UBE2D3, UBE2I, UBE2M, UBE2N, UBE2O, UBE2S, UBE4B, UBP1, UBQLN1, UBTF, UBXN1, UCHL1, UCHL5, UFL1, UGDH, UHRF1, UNC45A, UPF1, UQCRC1, UQCRC2, UROD, USO1, USP10, USP14, USP39, USP5, UTP14A, UTRN, VAMP3, VAPB, VASP, VAT1, VBP1, VCL, VCP, VDAC1, VDAC2, VDAC3, VIL1, VIM, VIRMA, VPS25, VPS35, VTN, WARS1, WASL, WDR1, WTAP, XPO1, XRCC5, XRCC6, YARS1, YARS2, YBX1, YBX3, YLPM1, YTHDF3, YWHAB, YWHAE, YWHAG, YWHAH, YWHAQ, YWHAZ, ZC3H14, ZC3HAV1, ZC3HAV1L, ZCCHC3, ZFR, ZNF207, ZNF281, ZYX
Column: ppat.1014785.s013.xlsx-Mock_YFV_NaArs-Gene_ID

Genes (62): AASS, ACOT9, ADPGK, AKAP8L, ARID1B, ARMC8, BPHL, CELF1, CORO7-PAM16, CRAT, CTDP1, DNMT3A, DNTTIP2, EMC4, FANCD2, FGA, FNDC3A, GATB, GFAP, GHDC, GOSR2, GPAA1, HSD11B2, KIF20A, KRR1, LBR, MCU, METTL15, MFF, MGST2, MRPL21, MRPS18A, MRPS26, MTX2, NAT10, NDUFA7, NDUFC2, NNT, NUDT19, OXSM, PACSIN2, PDSS2, POLD2, PPOX, RBM22, RBM27, RCL1, RSF1, SCO1, SEC62, SF3B5, SFXN1, SMARCA4, SMARCD1, TGOLN2, TOE1, TRIM33, TTC17, UXS1, VTA1, WIZ, ZFPL1
Column: ppat.1014785.s014.xlsx-siRNAs-Unnamed_3

Paper: PMC13781417
